Paper: PMC12621819
Gene lists read by software from the paper's tables and supplementary files (Rummagene). Names were converted to human gene symbols, whatever the organism studied; row order is not kept.

Column: media-1.xlsx-WT-Iso1_vs_WT-EV_-_dox_IFNL3-Gene_ID
Genes (400): ACO1 ACTA2 ACTC1 ACTG2 ADAM28 ADAR ADGRA2 AEBP1 AGPAT2 AHSG ALB AMBP ANTXR1 ANXA13 APOA1 APOA2 APOA4 APOBEC3G APOC3 APOL1 APOL2 APOL4 APOL6 AREG ARHGAP27 ARHGAP40 ATP10A AVPR1A B2M B3GNT3 BATF2 BIRC3 BLZF1 BMP7 BNC1 BNC2 BNIP5 BST2 C1QL2 C1orf116 CALCOCO1 CASP4 CASP7 CCDC3 CCDC80 CCL20 CCN4 CD248 CD36 CD44 CD68 CD9 CDCP1 CDKN2A CEACAM1 CFB CILP2 CLDN1 CLDN4 CLIC5 CLN8 CLSTN2 CLTRN CMPK2 CMTR1 CNN1 CNOT2 CNP COL11A1 COL16A1 COL1A2 COL2A1 COL3A1 COL4A4 CP CPA2 CPS1 CPXM1 CRISPLD2 CRYBG2 CTNND2 CTSE CTSF CTSS CXCL14 CXCL16 CXCL8 CYBRD1 DAAM2 DAPP1 DCHS1 DCN DDX60 DDX60L DHX58 DKK2 DLK1 DPEP1 DSC3 DTX3L DUOX2 DUOXA2 DUSP10 DUSP5 DZIP1 ECM1 EDN1 EIF2AK2 EMILIN1 EPS8L3 EPSTI1 ESAM ETV7 F2RL1 FBLN2 FBLN5 FBN2 FBXO6 FGFR1 FGG FREM2 FST FZD2 GABRA2 GBP1 GBP2 GBP3 GBP4 GCNT1 GCNT3 GDA GDF15 GDF6 GFRA1 GOLIM4 GPM6A GPR141 GUCY1A1 H1-0 H2AC19 HABP2 HAND1 HAPLN1 HELZ2 HERC5 HERC6 HLA-A HLA-B HLA-C HLA-E HLA-F HMGA2 HS6ST1 HSD17B11 HSH2D HSPB6 IFI16 IFI27 IFI30 IFI35 IFI44 IFI44L IFI6 IFIH1 IFIT1 IFIT2 IFIT3 IFIT5 IFITM1 IFITM3 IGF2 IGFBP3 IGFBP4 IGFBP5 IGFBP6 IGLON5 IL18BP IL1RAP IL4R IRF6 IRF7 IRF9 ISG15 ISG20 ISL1 ISLR ISYNA1 ITGA11 ITGA2 ITGA3 ITGB4 ITIH2 JAM3 KCNMB4 KDR KYNU LAMB3 LAMP3 LAP3 LAPTM4B LCN9 LDOC1 LENG8 LGALS3BP LGALS9 LOXL1 LOXL2 LRP2 LRP4 LRRC32 LRRN1 LSAMP LY6E MAP1A MATN2 MCAM MEGF6 MEP1A MEST MFAP2 MFAP4 MGAT5 MGLL MISP MLKL MMD MMP1 MMP11 MMP16 MMP2 MMP23B MMP24 MMP7 MRC2 MSRB3 MST1R MT2A MUC13 MX1 MX2 MXD4 MYD88 MYH14 MYH6 MYL9 N4BP1 NCOA7 NDRG4 NEFM NEURL1B NIBAN1 NID2 NLRC5 NLRP2 NMI NNAT NOX4 NPC1L1 NRK NT5C3A NT5DC2 NTN1 NTS NYNRIN OAS1 OAS2 OAS3 OGFR ORM1 P2RY6 PABPC4L PALLD PAMR1 PAPPA PARP10 PARP12 PARP14 PARP9 PCDH1 PCDH10 PCDHA6 PCDHGB5 PCGF5 PDE3A PDPN PDZRN3 PIDD1 PIK3AP1 PKDCC PLA2G2A PLAAT4 PLAT PLAUR PLEK2 PLEKHA4 PLEKHH1 PLSCR1 PML PNPT1 PODXL POSTN PPM1K PRELP PRKD2 PROX1 PSMB8 PSMB9 RASGRF2 RASGRP3 RBCK1 RBP4 RGS5 RIGI RNF213 RSAD2 RTP4 S100A14 SAMD9 SAMD9L SAMHD1 SECTM1 SEMA4B SEMA5A SEMA7A SERINC5 SERPINA1 SESN3 SFRP1 SH3PXD2A SHFL SLC15A3 SLC15A4 SLC25A28 SLC26A2 SLC2A14 SLC34A2 SLC38A5 SLC44A4 SLCO1A2 SLFN5 SMOC2 SOD3 SP100 SP110 SPON2 SPP1 SQOR STAT1 STAT2 STMN2 SULF1 TAP1 TAP2 TCIRG1 TDRD7 TGFBI TGFBR1 THBS3 THUMPD3 TICAM1 TM4SF1 TM4SF18 TM4SF4 TMEM132D TMEM140 TMEM151A TMEM62 TMEM63A TMPRSS6 TMT1A TNFRSF10D TNFSF10 TOR1B TPM2 TRANK1 TRIM14 TRIM21 TRIM25 TRIM38 TRIM69 TYMP UBA7 UBE2L6 UCHL1 UNC93B1 USP18 VASH1 VIL1 VIPR2 VTN WARS1 WNT5A XAF1 XRN1 ZC3HAV1 ZCCHC2 ZEB2 ZNF107 ZNF558 ZNFX1

Column: media-1.xlsx-WT-Iso1_vs_WT-EV_-_dox_IFNL3-Gene_name
Genes (408): ACO1 ACTA2 ACTC1 ACTG2 ADAM28 ADAR ADGRA2 AEBP1 AGPAT2 AHSG ALB AMBP ANTXR1 ANXA13 APOA1 APOA2 APOA4 APOBEC3G APOC3 APOL1 APOL2 APOL4 APOL6 AREG ARHGAP27 ARHGAP40 ATP10A AVPR1A B2M B3GNT3 BATF2 BIRC3 BLZF1 BMP7 BNC1 BNC2 BNIP5 BST2 C1QL2 C1orf116 CALCOCO1 CASP4 CASP7 CCDC3 CCDC80 CCL20 CCN4 CD248 CD36 CD44 CD68 CD9 CDCP1 CDKN2A CEACAM1 CFB CILP2 CLDN1 CLDN4 CLIC5 CLN8 CLSTN2 CLTRN CMPK2 CMTR1 CNN1 CNOT2 CNP COL11A1 COL16A1 COL1A2 COL2A1 COL3A1 COL4A4 CP CPA2 CPS1 CPXM1 CRISPLD2 CRYBG2 CTNND2 CTSE CTSF CTSS CXCL14 CXCL16 CXCL8 CYBRD1 DAAM2 DAPP1 DCHS1 DCN DDX60 DDX60L DHX58 DKK2 DLK1 DPEP1 DSC3 DTX3L DUOX2 DUOXA2 DUSP10 DUSP5 DZIP1 ECM1 EDN1 EIF2AK2 EMILIN1 EPS8L3 EPSTI1 ESAM ETV7 F2RL1 FBLN2 FBLN5 FBN2 FBXO6 FGFR1 FGG FREM2 FST FZD2 GABRA2 GBP1 GBP2 GBP3 GBP4 GCNT1 GCNT3 GDA GDF15 GDF6 GFRA1 GOLIM4 GPM6A GPR141 GUCY1A1 H1-0 H2AC19 HABP2 HAND1 HAPLN1 HELZ2 HERC5 HERC6 HLA-A HLA-B HLA-C HLA-E HLA-F HMGA2 HS6ST1 HSD17B11 HSH2D HSPB6 IFI16 IFI27 IFI30 IFI35 IFI44 IFI44L IFI6 IFIH1 IFIT1 IFIT2 IFIT3 IFIT5 IFITM1 IFITM3 IGF2 IGFBP3 IGFBP4 IGFBP5 IGFBP6 IGLON5 IL18BP IL1RAP IL4R IRF6 IRF7 IRF9 ISG15 ISG20 ISL1 ISLR ISYNA1 ITGA11 ITGA2 ITGA3 ITGB4 ITIH2 JAM3 KCNMB4 KDR KYNU LAMB3 LAMP3 LAP3 LAPTM4B LCN9 LDOC1 LENG8 LGALS3BP LGALS9 LOXL1 LOXL2 LRP2 LRP4 LRRC32 LRRN1 LSAMP LY6E MAP1A MATN2 MCAM MEGF6 MEP1A MEST MFAP2 MFAP4 MGAT5 MGLL MISP MLKL MMD MMP1 MMP11 MMP16 MMP2 MMP23B MMP24 MMP7 MRC2 MSRB3 MST1R MT-ATP6 MT-ATP8 MT-CO3 MT-CYB MT-ND3 MT-ND4 MT-ND4L MT-ND6 MT2A MUC13 MX1 MX2 MXD4 MYD88 MYH14 MYH6 MYL9 N4BP1 NCOA7 NDRG4 NEFM NEURL1B NIBAN1 NID2 NLRC5 NLRP2 NMI NNAT NOX4 NPC1L1 NRK NT5C3A NT5DC2 NTN1 NTS NYNRIN OAS1 OAS2 OAS3 OGFR ORM1 P2RY6 PABPC4L PALLD PAMR1 PAPPA PARP10 PARP12 PARP14 PARP9 PCDH1 PCDH10 PCDHA6 PCDHGB5 PCGF5 PDE3A PDPN PDZRN3 PIDD1 PIK3AP1 PKDCC PLA2G2A PLAAT4 PLAT PLAUR PLEK2 PLEKHA4 PLEKHH1 PLSCR1 PML PNPT1 PODXL POSTN PPM1K PRELP PRKD2 PROX1 PSMB8 PSMB9 RASGRF2 RASGRP3 RBCK1 RBP4 RGS5 RIGI RNF213 RSAD2 RTP4 S100A14 SAMD9 SAMD9L SAMHD1 SECTM1 SEMA4B SEMA5A SEMA7A SERINC5 SERPINA1 SESN3 SFRP1 SH3PXD2A SHFL SLC15A3 SLC15A4 SLC25A28 SLC26A2 SLC2A14 SLC34A2 SLC38A5 SLC44A4 SLCO1A2 SLFN5 SMOC2 SOD3 SP100 SP110 SPON2 SPP1 SQOR STAT1 STAT2 STMN2 SULF1 TAP1 TAP2 TCIRG1 TDRD7 TGFBI TGFBR1 THBS3 THUMPD3 TICAM1 TM4SF1 TM4SF18 TM4SF4 TMEM132D TMEM140 TMEM151A TMEM62 TMEM63A TMPRSS6 TMT1A TNFRSF10D TNFSF10 TOR1B TPM2 TRANK1 TRIM14 TRIM21 TRIM25 TRIM38 TRIM69 TYMP UBA7 UBE2L6 UCHL1 UNC93B1 USP18 VASH1 VIL1 VIPR2 VTN WARS1 WNT5A XAF1 XRN1 ZC3HAV1 ZCCHC2 ZEB2 ZNF107 ZNF558 ZNFX1

Column: media-1.xlsx-WT-Iso2_vs_WT-EV_-_dox_IFNL3-Gene_ID; media-1.xlsx-WT-Iso2_vs_WT-EV_-_dox_IFNL3-Gene_name
Genes (323): A2M ABCA13 ACKR2 ACSL1 ADAM33 ADAMTS2 ADCY3 ADGRF4 ADRA1B AGT ALPK3 AMOT ANOS1 APOA4 AQP1 ARHGAP23 B4GALNT3 BDKRB2 BICC1 BIRC5 BMP8B BMPER BOC BST2 C12orf75 C1QL1 C1QL2 CA8 CARNS1 CASK CD68 CD74 CDH20 CDH6 CDKN1C CDKN2A CDKN2B CDON CEBPA CFB CFH CFI CFTR CHN2 CHRD CLIP1 CLMP CMPK2 COL16A1 COL1A1 COL4A3 COL4A4 COL6A1 COL6A2 COL7A1 COL8A2 COL9A3 CPS1 CRABP2 CRB2 CRISPLD2 CYP3A5 CYP3A7 DCN DCXR DDC DDX60 DHX58 DSC3 DSG2 DUOX1 DUOX2 DUOXA1 ECE1 EFS EHD2 ELOVL5 ENG ENPP1 EPPK1 ERVH48-1 EYA1 F5 FIBIN FMO1 FNIP2 FRZB FZD5 GAS1 GDF6 GGT5 GJA5 GJB1 GLUD1 GPBAR1 GPR157 GPRC5A GSTA1 GSTA2 GUCY1A1 HAND1 HAND2 HAPLN3 HEG1 HELZ2 HERC6 HIGD1A HLA-F HMGB2 HMGCS2 HMGN2 HOXB2 HSD3B1 HSPB7 HSPB8 HTRA1 HTRA3 ICAM1 ID4 IFI27 IFI35 IFI44 IFI44L IFI6 IFIH1 IFIT1 IFIT3 IFIT5 IFITM1 IFITM3 IGDCC3 IGF2 IGFBP3 IGFBP5 IGFBPL1 IHH IL32 IL33R IQGAP3 IRF7 ISG15 ITGA2 ITGA5 ITGB6 ITGB8 ITIH5 KANK4 KCNC3 KCNJ5 KCNMA1 KIF1A KITLG KRAS KRT17 KRT18 KRT7 KRT8 L1TD1 LAMB3 LAP3 LDOC1 LGALS1 LGALS3BP LMNB1 LOXL4 LRRC19 LRRC4 LY6E LYPD1 MAP2 MBNL3 MEP1A MFAP5 MGAT4A MKI67 MME MMP1 MMP28 MMP9 MOSPD1 MTUS2 MX1 MX2 MYBL2 MYH14 NABP1 NDRG1 NET1 NID2 NMNAT2 NOG NOS3 NT5E NTN1 NTN4 NTRK2 NUDT4 NUDT4B OAS1 OAS2 OAS3 OR2I1 OSBPL5 PARP10 PCDHA6 PCDHB5 PCDHGC3 PDGFRA PDGFRB PGM2L1 PKHD1 PKHD1L1 PLSCR1 PODXL PON2 PRKAR2B PRLR PROS1 PROSER2 PRRG1 PRRT4 PRSS12 PRSS23 PTCH1 PTH1R PVR RAB6B RASD1 RASGRP1 RASL11A RBP4 REEP6 RFLNB RIGI RND1 RNF112 RRM2 RSAD2 RSPO2 RSPO3 RUNX1T1 S100A6 SAMHD1 SCN3A SCN9A SCNN1A SDC3 SEMA3F SEMA5A SERPINA7 SERPINE2 SERPINF1 SFRP1 SFRP2 SFRP5 SGPP2 SHFL SHH SI SLC15A2 SLC15A3 SLC16A7 SLC2A1 SLC34A2 SLC39A4 SLC39A5 SLC4A8 SLCO2A1 SLCO2B1 SLCO4A1 SLIT2 SLITRK6 SMTNL2 SP110 SPAG5 SPINK1 SPNS2 SPOCK2 SPRING1 SPTBN2 STAT1 STMN2 SULF1 SVEP1 SYNPO SYNPO2 TACC1 TFAP2A TGFBI THUMPD3 TLCD4 TM7SF3 TMEM100 TMEM119 TMT1A TNFRSF10C TNFRSF1B TNNT3 TOP2A TRIM14 TRIM55 TRPV6 TTYH2 UBA7 UBD UGT2B11 UGT3A1 UNC5C UPK3B USP18 USP2 VSTM4 VTCN1 VWA1 WNT2B WNT6 WWC1 XAF1 ZNF107 ZNF300 ZNF395 ZNF521 ZNF558

Column: media-1.xlsx-KO-Iso1_vs_KO-EV_dox_IFNL3-Gene_ID
Genes (550): ABCA13 ABCG2 ABHD12 ABLIM1 ACKR2 ACP3 ACTA1 ACTC1 ADAM19 ADAMTS1 ADAMTS15 ADAMTS16 ADAMTS2 ADAMTS5 ADAMTSL1 ADGRF4 ADM AGR2 AGRN AGT AHR AK4 ALDH1A1 ALDH1L2 ALDH3B1 ALPK3 ALS2CL AMBP ANGPTL1 ANGPTL2 ANKRD1 ANOS1 ANXA4 AP1M2 APLP2 APOA1 APOE AREG ARHGAP23 ARHGAP8 ARHGEF16 ARHGEF28 ARHGEF3 ARID3B ARL15 ARVCF ASRGL1 ATF3 ATP13A3 ATP8B1 BACE2 BDKRB1 BMP8A BMP8B BNC1 BNIP5 BOC C12orf75 C1QL1 C1QL2 C1R C1S C1orf116 C3 C4A C7 CAMSAP3 CARD10 CCDC152 CCDC80 CCN2 CCND3 CCNJL CD24 CDC42BPG CDC42EP4 CDC50B CDH1 CDH17 CDH2 CDH6 CDK2AP2 CDKN2B CDX2 CEACAM6 CEP170B CEP44 CEP85 CFTR CGN CHAT CHRD CHRDL2 CHRM2 CHRNA3 CHST2 CHST9 CILP CILP2 CLDN4 CLDN6 CLDN7 CLIC5 CLTRN CMPK2 CNTN5 CNTNAP2 COBL COL11A1 COL12A1 COL14A1 COL15A1 COL16A1 COL1A1 COL1A2 COL21A1 COL3A1 COL4A3 COL4A4 COL5A1 COL5A2 COL6A1 COMP COPZ2 CPE CPZ CRB3 CRISPLD2 CRYBG2 CSF1R CSPG4 CTPS1 CTSH CXCL14 CXCR2 CYBRD1 CYP26A1 CYP2S1 DBNDD1 DCBLD1 DCDC2 DCLK1 DCN DDR2 DDX60 DENND1C DES DIAPH1 DKK3 DLK1 DMTN DOCK8 DOP1B DPYSL3 DSC3 DUOX1 DUOX2 DUOXA1 DUSP5 DUSP6 DUSP8 DYSF EEF1A2 EGFL6 EGFR ELOVL2 ELOVL5 ELOVL7 EMB EMILIN1 ENC1 ENPP1 EPCAM EPHA1 EPHA2 EPPK1 EPS8L1 EPS8L2 ERBB3 ERVH48-1 ESAM ESRP1 ESRP2 F11R F2R F2RL1 F3 FAIM2 FAM169A FAM174B FAP FGA FGD5 FGFR4 FKBP5 FLNB FLNC FNDC4 FOLR1 FOXA2 FOXA3 FZD5 GALNT13 GALNT14 GALNT3 GAS1 GATA3 GDF15 GDF6 GDF7 GFPT2 GLDC GPR157 GPRC5A GPRIN2 GRHL1 GSN GSTP1 GUCY1A1 HACD2 HAND2 HAPLN3 HAVCR1 HELZ2 HEPH HGF HIGD1A HIP1R HLA-A HNF4A HPGD HPN HPX HSD3B1 HSPB6 HSPB7 HTRA3 HYOU1 IDS IFFO2 IFI27 IFI35 IFI44 IFI44L IFI6 IFIH1 IFIT1 IFIT2 IFIT3 IFITM1 IFITM3 IFNGR1 IGFBP2 IGFBP5 IL1A IL1R1 IL32 INAVA IQGAP2 IRF6 ITGA2 ITGA3 ITGA7 ITGAV ITPR1 ITPR3 JADE1 JUP KATNBL1 KCNIP3 KCNJ16 KCNJ8 KCNK12 KIAA0930 KIAA1671 KIF13B KIF1A KIF1C KIF5C KITLG KLHL41 KNDC1 KRAS KRT18 KRT7 KRT8 LAD1 LAMA1 LAMA2 LAMC2 LCP1 LGALS3BP LGR5 LHFPL2 LIN28A LIPH LMOD1 LOX LRATD1 LRP4 LRRC4 LRRN4 LSR LUM LURAP1L LYPD1 MACC1 MAL2 MAN1A1 MAN2A1 MAP2 MAP7 MAPK13 MARVELD2 MARVELD3 MATN2 MFAP3L MFSD6 MGAT4A MGLL MGP MIA2 MICAL1 MICAL2 MMD MME MMP14 MMP24 MOSPD1 MRC2 MTCL1 MX1 MX2 MYH14 MYH9 MYO1D MYO5B MYO6 MYOF MYORG NABP1 NBEAL2 NDRG4 NES NEU1 NFE2 NFIC NFIX NKAIN4 NLRC5 NNAT NOS3 NOTCH3 NPNT NPPB NRG1 NRK NTN4 NUAK1 NUAK2 NUDT4 NUDT4B OAS1 OAS2 OAS3 OCIAD2 OCLN OGFRL1 OLR1 OR2I1 ORM1 PARP10 PATJ PAWR PCDH1 PCOLCE PCSK1N PDE5A PDE8B PDGFB PDGFD PDPN PDZK1 PENK PERP PGCKA1 PGM2L1 PIP4K2C PKHD1L1 PLA2G2A PLAAT3 PLAGL1 PLEKHB2 PLPP3 PLXNA4 PMEPA1 PMP22 PNMT PPP1R13L PRAG1 PRLR PROM1 PRPH PRRG1 PRSS22 PRSS23 PRSS8 PSG1 PSMB8 PTGES PTGS2 PTN PTP4A1 PVR QPCT RAB15 RAB17 RAB25 RAB3B RAB6B RAP1GAP2 RARRES1 RASEF RASGRF2 RASGRP1 RASL11A RDX RELN RGL3 RHOBTB3 RIPK4 RIPOR2 RND1 RNF128 RSPO2 S100A14 S100A16 SAA1 SAA2 SACK1F SAMD9 SAMD9L SAMHD1 SARM1 SAT1 SATB2 SBK1 SBSPON SCEL SCN9A SCNN1A SCUBE2 SEL1L3 SELENBP1 SELENOP SEMA3D SEMA6A SERINC2 SERPINA1 SFRP2 SFRP5 SFTPD SH2D3A SH3BGRL2 SH3RF1 SHH SHISA9 SHROOM3 SLC12A8 SLC15A2 SLC1A1 SLC22A23 SLC2A3 SLC2A8 SLC6A15 SLC6A6 SLCO2A1 SLCO4C1 SLIT2 SMOC2 SOCS2 SOWAHB SOX18 SOX4 SPARC SPINK1 SPINT1 SPINT2 SPON1 SPRING1 SRGAP1 SST ST14 ST6GALNAC2 STARD10 STBD1 STC1 STING1 STX3 SULF2 SYNPO2 SYT13 SYTL5 TACC1 TAGLN TAGLN2 TC2N TCIM TES TFRC THBD THY1 TIFA TIMP2 TINAGL1 TJP2 TJP3 TLCD4 TLE2 TMC7 TMCC1 TMEM144 TMEM151A TMPRSS2 TMSB4X TNFAIP8 TNFRSF19 TNNT2 TP53INP2 TRIM71 TRPV6 TSHZ1 TSPAN14 TTC39A TTR TUBB3 TUFT1 UBASH3B UBD UNC5CL VAT1 VIL1 WDR1 WFDC2 WNT2 WNT2B WWC1 XPR1 YTHDF1 ZFHX4

Column: media-1.xlsx-KO-Iso1_vs_KO-EV_dox_IFNL3-Gene_name
Genes (551): ABCA13 ABCG2 ABHD12 ABLIM1 ACKR2 ACP3 ACTA1 ACTC1 ADAM19 ADAMTS1 ADAMTS15 ADAMTS16 ADAMTS2 ADAMTS5 ADAMTSL1 ADGRF4 ADM AGR2 AGRN AGT AHR AK4 ALDH1A1 ALDH1L2 ALDH3B1 ALPK3 ALS2CL AMBP ANGPTL1 ANGPTL2 ANKRD1 ANOS1 ANXA4 AP1M2 APLP2 APOA1 APOE AREG ARHGAP23 ARHGAP8 ARHGEF16 ARHGEF28 ARHGEF3 ARID3B ARL15 ARVCF ASRGL1 ATF3 ATP13A3 ATP8B1 BACE2 BDKRB1 BMP8A BMP8B BNC1 BNIP5 BOC C12orf75 C1QL1 C1QL2 C1R C1S C1orf116 C3 C4A C7 CAMSAP3 CARD10 CCDC152 CCDC80 CCN2 CCND3 CCNJL CD24 CDC42BPG CDC42EP4 CDC50B CDH1 CDH17 CDH2 CDH6 CDK2AP2 CDKN2B CDX2 CEACAM6 CEP170B CEP44 CEP85 CFTR CGN CHAT CHRD CHRDL2 CHRM2 CHRNA3 CHST2 CHST9 CILP CILP2 CLDN4 CLDN6 CLDN7 CLIC5 CLTRN CMPK2 CNTN5 CNTNAP2 COBL COL11A1 COL12A1 COL14A1 COL15A1 COL16A1 COL1A1 COL1A2 COL21A1 COL3A1 COL4A3 COL4A4 COL5A1 COL5A2 COL6A1 COMP COPZ2 CPE CPZ CRB3 CRISPLD2 CRYBG2 CSF1R CSPG4 CTPS1 CTSH CXCL14 CXCR2 CYBRD1 CYP26A1 CYP2S1 DBNDD1 DCBLD1 DCDC2 DCLK1 DCN DDR2 DDX60 DENND1C DES DIAPH1 DKK3 DLK1 DMTN DOCK8 DOP1B DPYSL3 DSC3 DUOX1 DUOX2 DUOXA1 DUSP5 DUSP6 DUSP8 DYSF EEF1A2 EGFL6 EGFR ELOVL2 ELOVL5 ELOVL7 EMB EMILIN1 ENC1 ENPP1 EPCAM EPHA1 EPHA2 EPPK1 EPS8L1 EPS8L2 ERBB3 ERVH48-1 ESAM ESRP1 ESRP2 F11R F2R F2RL1 F3 FAIM2 FAM169A FAM174B FAP FGA FGD5 FGFR4 FKBP5 FLNB FLNC FNDC4 FOLR1 FOXA2 FOXA3 FZD5 GALNT13 GALNT14 GALNT3 GAS1 GATA3 GDF15 GDF6 GDF7 GFPT2 GLDC GPR157 GPRC5A GPRIN2 GRHL1 GSN GSTP1 GUCY1A1 HACD2 HAND2 HAPLN3 HAVCR1 HELZ2 HEPH HGF HIGD1A HIP1R HLA-A HNF4A HPGD HPN HPX HSD3B1 HSPB6 HSPB7 HTRA3 HYOU1 IDS IFFO2 IFI27 IFI35 IFI44 IFI44L IFI6 IFIH1 IFIT1 IFIT2 IFIT3 IFITM1 IFITM3 IFNGR1 IGFBP2 IGFBP5 IL1A IL1R1 IL32 INAVA IQGAP2 IRF6 ITGA2 ITGA3 ITGA7 ITGAV ITPR1 ITPR3 JADE1 JUP KATNBL1 KCNIP3 KCNJ16 KCNJ8 KCNK12 KIAA0930 KIAA1671 KIF13B KIF1A KIF1C KIF5C KITLG KLHL41 KNDC1 KRAS KRT18 KRT7 KRT8 LAD1 LAMA1 LAMA2 LAMC2 LCP1 LGALS3BP LGR5 LHFPL2 LIN28A LIPH LMOD1 LOX LRATD1 LRP4 LRRC4 LRRN4 LSR LUM LURAP1L LYPD1 MACC1 MAL2 MAN1A1 MAN2A1 MAP2 MAP7 MAPK13 MARVELD2 MARVELD3 MATN2 MFAP3L MFSD6 MGAT4A MGLL MGP MIA2 MICAL1 MICAL2 MMD MME MMP14 MMP24 MOSPD1 MRC2 MTCL1 MX1 MX2 MYH14 MYH9 MYO1D MYO5B MYO6 MYOF MYORG NABP1 NBEAL2 NBL1 NDRG4 NES NEU1 NFE2 NFIC NFIX NKAIN4 NLRC5 NNAT NOS3 NOTCH3 NPNT NPPB NRG1 NRK NTN4 NUAK1 NUAK2 NUDT4 NUDT4B OAS1 OAS2 OAS3 OCIAD2 OCLN OGFRL1 OLR1 OR2I1 ORM1 PARP10 PATJ PAWR PCDH1 PCOLCE PCSK1N PDE5A PDE8B PDGFB PDGFD PDPN PDZK1 PENK PERP PGCKA1 PGM2L1 PIP4K2C PKHD1L1 PLA2G2A PLAAT3 PLAGL1 PLEKHB2 PLPP3 PLXNA4 PMEPA1 PMP22 PNMT PPP1R13L PRAG1 PRLR PROM1 PRPH PRRG1 PRSS22 PRSS23 PRSS8 PSG1 PSMB8 PTGES PTGS2 PTN PTP4A1 PVR QPCT RAB15 RAB17 RAB25 RAB3B RAB6B RAP1GAP2 RARRES1 RASEF RASGRF2 RASGRP1 RASL11A RDX RELN RGL3 RHOBTB3 RIPK4 RIPOR2 RND1 RNF128 RSPO2 S100A14 S100A16 SAA1 SAA2 SACK1F SAMD9 SAMD9L SAMHD1 SARM1 SAT1 SATB2 SBK1 SBSPON SCEL SCN9A SCNN1A SCUBE2 SEL1L3 SELENBP1 SELENOP SEMA3D SEMA6A SERINC2 SERPINA1 SFRP2 SFRP5 SFTPD SH2D3A SH3BGRL2 SH3RF1 SHH SHISA9 SHROOM3 SLC12A8 SLC15A2 SLC1A1 SLC22A23 SLC2A3 SLC2A8 SLC6A15 SLC6A6 SLCO2A1 SLCO4C1 SLIT2 SMOC2 SOCS2 SOWAHB SOX18 SOX4 SPARC SPINK1 SPINT1 SPINT2 SPON1 SPRING1 SRGAP1 SST ST14 ST6GALNAC2 STARD10 STBD1 STC1 STING1 STX3 SULF2 SYNPO2 SYT13 SYTL5 TACC1 TAGLN TAGLN2 TC2N TCIM TES TFRC THBD THY1 TIFA TIMP2 TINAGL1 TJP2 TJP3 TLCD4 TLE2 TMC7 TMCC1 TMEM144 TMEM151A TMPRSS2 TMSB4X TNFAIP8 TNFRSF19 TNNT2 TP53INP2 TRIM71 TRPV6 TSHZ1 TSPAN14 TTC39A TTR TUBB3 TUFT1 UBASH3B UBD UNC5CL VAT1 VIL1 WDR1 WFDC2 WNT2 WNT2B WWC1 XPR1 YTHDF1 ZFHX4

Column: media-1.xlsx-KO-Iso2_vs_KO-EV_dox_IFNL3-Gene_ID; media-1.xlsx-KO-Iso2_vs_KO-EV_dox_IFNL3-Gene_name
Genes (30): CEACAM6 CER1 CRIPTO DLL3 EOMES FGA FLNC GABRP GUCY1A1 HSD3B1 IFI27 IFI6 L1TD1 LDOC1 LHX1 MIXL1 MX1 NDNF OAS2 OAS3 SEMA3F SFRP1 SFRP2 SLITRK6 SPINK1 TTR VRTN VTCN1 WNT6 ZIC2

Column: NIHPP2025.10.03.677101v1-supplement-2.pdf-0-Gene
Genes (5): CXCL10 GAPDH IFITM1 IFITM3 MX1
